Gene lists read by software from the paper's tables and supplementary files (Rummagene). Names were converted to human gene symbols, whatever the organism studied; row order is not kept.

Genes (16): APEX1, APEX2, LIG3, MBD4, MPG, MUTYH, NEIL1, NEIL2, NEIL3, NTHL1, OGG1, PARP1, PARP3, SMUG1, TDG, UNG
Column: AMS-21-3-163133.nxml-Table_II-Gene

Paper: PMC12305541
